Paper: PMC11403967 (part 4 of 4)
Source: Rummagene, which extracts columns of genes from supplementary tables. Genes are given as human symbols even where the study used another organism, and not in the table's order.

Column: 13287_2024_3930_MOESM5_ESM.xlsx-S4A-UCB_vs_aBM
Genes (32): ACYP1, AKT1, ANP32A, ARB2A, CBX8, CNN3, FOXP1, GCHFR, GIMAP1, H1-10, HEMGN, HEXD, HSPB1, INPP5F, KLF13, MIDEAS, NUCKS1, PBX1, PPFIA1, RANGRF, RBM42, RBM7, RCOR3, RDH14, SMPDL3B, SP140, TCF12, THUMPD1, USF2, ZKSCAN4, ZNF706, ZSCAN5B

Column: 13287_2024_3930_MOESM5_ESM.xlsx-S4A-FL_vs_aBM
Genes (35): ATF7, CAVIN1, CDS2, CRTAP, CRTC1, CYP3A7, DDX10, DPM3, EIF1B, ELOVL5, ERO1A, ESF1, EXOC6, GTF2E1, GUSB, HSF1, LYPLA1, MCM3AP, MEPCE, NOL6, NSD2, NUP43, PANK2, RBPJ, RIOX2, RPL21, SAFB2, SAMD4B, SART1, SLC30A6, TBCC, THRAP3, TSPYL5, TWNK, U2SURP

Column: 13287_2024_3930_MOESM5_ESM.xlsx-S4A-FL_vs_UCB_FL_vs_aBM
Genes (261): AAAS, ABCB10, ABCD3, ACAA1, ACADM, ACADSB, ACAT1, ACO2, ACTR5, AGK, AGPS, AIFM1, AK4, AKAP1, ALDH1B1, ALDH2, ALDH4A1, ALDH6A1, ALDH7A1, ANAPC16, ARFGAP1, ARFRP1, ASPH, ATL2, ATP1B1, ATP5F1B, ATP6AP1, BCKDHA, C19orf25, C8orf82, CALU, CCDC47, CCDC50, CDC27, CISD1, CKAP4, CLDN5, CLPP, CNIH4, COIL, COX20, COX6A1, COX7A2, CPOX, CTNNA1, CTNNB1, CTNND1, CTSA, CYB5A, CYP20A1, CYP51A1, DBT, DDX20, DDX47, DECR1, DGAT1, DHCR7, DNAJA3, EBP, ECH1, ECI2, EEA1, EHHADH, EIF4EBP2, EIF4H, EPHX2, ESAM, ETFA, FADS2, FANCD2, FASN, FASTKD2, FCGRT, FDFT1, FECH, FKBP10, FKBP2, FNDC3A, FNTB, FPGS, GCDH, GEMIN7, GFM2, GLA, GLB1, GLS, GLUD1, GNL3L, GOT2, GSPT2, GSTZ1, H1-1, HACD3, HACL1, HACL2, HIBADH, HIBCH, HINT2, HMGCL, HPDL, HSD17B11, HSD17B4, HSDL2, HSPA9, HSPD1, HSPE1, HYOU1, IER3IP1, INPPL1, KGD4, KPNA2, KRTCAP2, LAMC1, LETM1, LRP1, LRPPRC, LRRC59, LRRFIP2, LSS, MARCKS, MAVS, MCCC2, MEAK7, MED8, MESD, METTL15, MGST3, MMUT, MPST, MRPL1, MRPL10, MRPL12, MRPL2, MRPL38, MRPS2, MRPS21, MRPS6, MRPS9, MRRF, MT-ATP8, MT-ND1, MT-ND3, MT1G, MTARC1, MTHFS, MTX1, MYH10, MYO1C, NAP1L1, NAPG, NDRG2, NDUFA12, NDUFA13, NDUFA5, NDUFA6, NDUFA7, NDUFA8, NDUFB5, NDUFB9, NDUFS1, NDUFS4, NDUFV1, NDUFV2, NFU1, NIPSNAP1, NOMO3, NPC1, NPTN, NTMT1, NUP50, NVL, OGDH, PARL, PCK2, PDF, PDIA3, PDIA4, PDIA5, PDIA6, PEX14, PGRMC1, PHB2, PIGT, PITRM1, PLG, PPP1R9B, PRXL2A, PSMB5, PTRH2, PTTG1IP, PYCR1, RCC1L, RETSAT, RIDA, RPL10, RPL13, RPL17, RPL19, RPL23, RPL24, RPL26, RPL34, RPLP0, RPLP1, RPUSD3, RRBP1, RRP1B, RRP8, SARS2, SEC11C, SEC63, SERPINH1, SETD5, SHANK3, SHC1, SLC12A2, SLC16A1, SLC25A13, SLC25A20, SLC25A5, SLC37A4, SLC5A6, SLC7A5, SMIM1, SMN2, SMPD4, SNAP29, SPATA20, SPRYD4, SRP68, SRRM2, SSBP1, STOML2, SUCLG1, SUMF2, THNSL1, TIMM17B, TIMM23, TIMMDC1, TMCO1, TMED7, TMEM69, TMEM97, TMPO, TMT1A, TOMM22, TOMM7, TOMM70, TRPT1, TSC22D4, TST, TXNDC15, TYMS, UNC93B1, UQCRC1, UQCRC2, UQCRQ, UTP14A, VAMP3, VAPA, YARS2

Column: 13287_2024_3930_MOESM5_ESM.xlsx-S4A-UCB_vs_aBM_FL_vs_aBM
Genes (20): ALG10, ARHGAP6, ARL6IP4, CLGN, GAR1, GDPD1, HMG20A, HNRNPA0, IGF2BP2, LYL1, MEAF6, MED30, SRPK2, TRIM28, TUBG1, URI1, WDR6, YTHDF1, ZMYND8, ZNF830

Column: 13287_2024_3930_MOESM5_ESM.xlsx-S4A-FL_vs_UCB_UCB_vs_aBM_FL_vs_aBM
Genes (8): COX7A2L, ENDOG, HMGCS1, MAGED2, NDUFAF2, NDUFB8, PRAF2, SGPL1

Column: 13287_2024_3930_MOESM5_ESM.xlsx-S4B-FL_vs_UCB
Genes (137): AAMDC, ABCB1, ADPRH, AGAP2, AHNAK, ALDH1A1, ALOX12, ANKRD44, ANXA3, ANXA6, APOBEC3G, APP, ARB2A, ARG1, ARHGAP22, BACC1, BDH2, BLVRA, BMI1, CARMIL2, CASP10, CBR1, CCDC102A, CCDC158, CD200, CD48, CGGBP1, CHD3, CLEC12A, CSRP1, CTDSPL, CUTC, DACH1, DAP, DDAH2, DLG3, DNAJC8, DOCK5, EHD2, ESD, FAM111A, FBXO10, FCHO1, FGG, GBP1, GCHFR, GLIPR2, GNA15, GTSF1, HCFC1, HDDC3, HDGF, HDGFL3, HDHD2, HEMGN, HK1, HLA-DRB4, HOPX, HVCN1, IFI16, ING1, IQGAP2, IRAK3, KRT4, LENG1, LIMS1, LPCAT4, LTA4H, LY75, LYZ, MACROH2A1, MAP4K1, MDFIC, ME3, METTL14, MNDA, MSI2, MUTYH, NIBAN1, NKAP, NMNAT1, NMNAT3, NPR3, NUB1, OARD1, P2RX1, PAFAH1B3, PCYOX1L, PDP1, PFKFB3, PLGRKT, PLXNC1, POLL, PQBP1, PRDM10, PRKCB, PRKCH, PROM1, PTPN18, PTPN7, RAB17, RAB34, RAB37, RAD50, RAD54L2, REL, RERE, RIN3, RPL13A, SCLY, SEPTIN5, SH3BGRL2, SMARCA2, SP140, SSH3, STAMBPL1, STING1, SULT2B1, TAB2, TAF7, TES, TIMCC, TMEM43, TMIGD2, TP53I3, TRAF3IP3, TRAF5, TRIM68, TSTD1, TXN, UAP1L1, USF2, VNN1, VSIR, WRAP53, ZNF706, ZSCAN5B

Column: 13287_2024_3930_MOESM5_ESM.xlsx-S4B-UCB_vs_aBM
Genes (544): AASDHPPT, ABCB7, ABHD16A, ACAD9, ACADS, ACADVL, ACAT2, ACOX1, ACSL1, ACSL4, ACTG1, ADAM10, ADAM17, ADI1, ADSS2, AGFG1, AHSA1, AIF1, AIMP1, AKAP12, ALAD, ALDH16A1, ALDH18A1, ALDH2, ANP32B, ANPEP, AP2A1, AP2M1, APBB1IP, APOA1, APOE, ARAF, ARAP1, ARCN1, ARF5, ARHGDIA, ARL3, ARPC1A, ARSB, ATAD2, ATG3, ATG4B, ATOX1, ATP13A1, ATP1B3, ATP5PB, ATP5PF, ATP6V0C, ATP6V0D1, ATP6V1A, ATP6V1E1, ATP6V1H, ATXN2, BAG6, BAZ1A, BOLA2B, BRAT1, BRCC3, BRD8, BSG, BTF3L4, BTK, BZW2, C2orf72, CAB39, CALR, CARHSP1, CAST, CAT, CCDC134, CCDC22, CCDC25, CCDC47, CCDC88A, CCM2, CCT3, CCT5, CCT6A, CCT8, CCZ1B, CD163, CD180, CD38, CDK1, CEP170, CEP20, CEP41, CEP43, CHAF1B, CHMP4A, CIB1, CIRBP, CLCC1, CLN5, CLPB, CLPX, CLTC, CLUH, CMPK1, CNOT2, CNOT7, CNP, CNPY3, COL1A1, COL21A1, COL6A1, COMT, COPB2, COPE, COPG1, COPS3, COPS8, COX17, COX5A, COX6B1, CRAT, CS, CSDE1, CTPS1, CTR9, CUL2, CWC22, CWF19L1, CYGB, DAP3, DCTN4, DCXR, DDI2, DDOST, DDX39A, DDX5, DDX51, DECR2, DEFA4, DHFR, DHODH, DHRS7, DHX30, DIS3L2, DNAH8, DNAJB11, DNAJC2, DNAJC3, DNAJC7, DNM2, DNMT1, DPM1, DRG2, DUT, DYNC1I2, DYNC1LI1, EARS2, ECH1, EDEM3, EEF1D, EFHD2, EHBP1L1, EHD4, EIF1, EIF2AK4, EIF2B1, EIF3F, EIF3G, EIF3K, EIF3L, EIF4A1, EIF5A, ELMO2, ELP1, EMC2, EMC3, EMILIN1, EML2, ENOSF1, ENSA, EPB41L2, EPG5, ERP29, F2, FAM91A1, FASTKD4, FBP1, FCER1G, FCHO2, FKBP15, FN1, FRMD3, FXN, GAA, GAK, GALNT2, GALNT7, GALT, GARS1, GART, GCC2, GCDH, GDI2, GGA2, GGCT, GINS3, GIT1, GLG1, GLRX5, GMPPB, GNAI3, GNB1, GOLGA2, GPAA1, GPX4, GRPEL1, GRWD1, GSDMD, GSS, GSTK1, GSTM3, GTPBP4, H1-5, HADH, HADHB, HAGH, HBD, HDAC2, HEXIM1, HK3, HLA-DQB1, HLA-DRB3, HMGB3, HPRT1, HSD17B4, HSDL2, HSP90B1, HSPA2, HSPA5, HSPG2, HSPH1, IDE, IDI1, IGLL5, IMPDH2, INF2, IPO4, IPO7, IPO8, IQGAP1, IRAG2, IRF3, IRF8, ITGA5, ITSN2, JPT1, KIF22, KIF4A, KIFC1, KNG1, KPNA1, KPNA2, KRAS, L3HYPDH, LACTB2, LARP4B, LAT2, LDHB, LGALS1, LGALS3BP, LILRB2, LIMA1, LMAN1, LMAN2, LRCH1, LRRFIP2, MANF, MBLAC2, MDH1, MECR, MGST1, MIA3, MIF, MIMS1, MKI67, MLEC, MLH1, MMUT, MRC1, MRPL11, MRPL23, MRPL41, MRPL44, MRPL45, MRPL58, MRPS10, MRPS22, MRPS25, MRPS30, MRPS5, MSN, MTA2, MTCH2, MTFR1L, MTHFD2, MTOR, MTSS1, MYO1F, MYO9B, NADK2, NAPA, NBEAL2, NCAPD2, NCAPG, NCAPH2, NCEH1, NCF4, NCKAP1L, NDRG1, NDUFAF3, NDUFB4, NDUFS7, NENF, NHLRC2, NIP7, NLE1, NMT1, NOP14, NRDC, NRM, NSF, NT5C, NUCB1, NUCB2, NUDT1, NUP107, NUP42, NUP58, OAT, ODR4, OGT, OMA1, P3H1, P4HB, PAG1, PALM2AKAP2, PCM1, PDE12, PDIA4, PDIA6, PEPD, PGM3, PHGDH, PHKB, PICALM, PITPNB, PLBD2, PLCB2, PLOD1, PLPBP, PM20D2, PMF1, POLA1, POLD1, PPIB, PPM1B, PPM1G, PPP4C, PPP5C, PPT1, PRDX3, PRDX4, PRG2, PRKAG1, PRKG2, PSAP, PSMA7, PSMC4, PSMC6, PSMD11, PSMD13, PSMD7, PSME3, PTCD3, PTGR1, PTPN12, PUM1, PUM2, PYCR1, PYCR3, PYGL, RAB10, RAB18, RAB32, RAB5C, RAB7A, RAB8A, RAD23B, RANBP9, RAP2B, RB1, RB1CC1, RBM27, RBM39, RFC5, RIPK1, RMDN1, RNF114, RNF126, RNH1, RPL18, RPL22, RPL27A, RPL28, RPL30, RPL37A, RPLP2, RPN2, RPS12, RPS15A, RPS18, RPS26, RPS3A, RPS4Y1, RPS6, RPS6KA1, RPS6KA4, RPSA, RTF1, RTN4, RUFY1, RUSF1, SAMM50, SAR1B, SCAF1, SCARB2, SCCPDH, SCP2, SDF2L1, SDHB, SEC11C, SEC23B, SEC24D, SEC63, SERPINA1, SERPINF1, SF3B4, SGTA, SH3BP1, SH3KBP1, SHMT2, SHTN1, SLC1A5, SLC25A11, SLC25A13, SLC37A4, SLC3A2, SLC7A5, SLIRP, SLK, SMC4, SNAPIN, SNU13, SNX5, SNX6, SPC24, SQSTM1, SRSF11, SSR1, SSR4, STAB1, STAMBP, STAT2, STK11IP, STK26, STMN1, STT3A, STUB1, STX8, SUDS3, SUMF1, TBL2, TCP1, TDP2, TF, TFRC, TGOLN2, THG1L, TIMELESS, TIMM44, TIMM8B, TJP2, TM9SF4, TMED9, TMEM106B, TMEM109, TMEM165, TMEM205, TMEM259, TMX1, TOLLIP, TOP2A, TPT1, TRAP1, TRIM25, TRMT1, TRNT1, TRUB1, TSR1, TST, TTR, TUBA1C, TUBB, TUT7, TWF2, TXNDC5, TXNL4A, TXNRD1, TYMS, UBE2B, UBE2C, UBE2J1, UBE2T, UBE4A, UBE4B, UHRF1, UMPS, UNG, UPF1, USP48, VAMP8, VAPB, VCPIP1, VPS13A, VPS29, VPS35L, VPS41, WDFY1, WDHD1, WDR11, WFS1, XPO4, YRDC, YWHAQ, ZBTB16, ZNF346, ZNF592, ZNF687, ZW10

Column: 13287_2024_3930_MOESM5_ESM.xlsx-S4B-FL_vs_aBM
Genes (187): ABCC1, ACSS1, ACTL6A, ADPRS, AGO1, AHCYL2, ALOX5, AMPD2, AMPD3, ANXA11, AP3B1, API5, ARF3, ARHGAP1, ARHGAP25, ARID2, ARID4A, ARRB1, ARSD, ATP8A1, AZU1, B3GLCT, BAD, BLMH, C12orf57, C1orf50, CAMP, CAPN2, CDKN2AIP, CEACAM8, CFHR2, CLC, CLCN4, CLIC1, CLU, CMTM5, COPS4, CORO1A, CRNKL1, CTSG, CUL4B, CYBA, DCAF1, DCTN1, DDX23, DDX27, DDX42, DEK, DFFA, DNAJB1, DOCK2, DPP7, DRAP1, DTX3L, EIF3E, EIF6, ELANE, ERAP2, EXOC7, EXOSC9, F13A1, FAAH, FAM120A, FERMT3, FGD3, FKBP3, FMNL1, FRMPD3, GALK2, GBP4, GC, GCA, GPD2, GYS1, H4C16, HDAC3, HDGFL2, HMOX2, HPS6, HSP90AA1, IFITM1, IKBKB, ITGAM, ITIH4, LARS1, LCP1, LGALS9, LMNB2, LRCH4, LRRFIP1, LTF, MBD2, MOB3A, MTA1, MTMR3, NAE1, NCBP1, NHERF1, NIPSNAP3A, NR2C2AP, NUDT19, NUP54, OLFM4, ORAI1, OSBPL1A, PAFAH1B1, PAK1, PBDC1, PBXIP1, PDAP1, PDCD6, PEBP1, POLR1A, POLR2G, PPIA, PPM1A, PPP2R5A, PPWD1, PRDX6, PRPSAP2, PRSS3, PSMA1, PSMD12, PSME1, PTGS1, PTMA, PWP2, QRICH1, QTRT2, RAC2, RANBP10, RASA1, RBPMS, RFX1, RHOA, RNF20, RNGTT, ROCK2, RPL11, SEPTIN6, SERPINI1, SETD1A, SIN3A, SKIC3, SLC25A12, SMARCE1, SNRPD1, SNX12, SPEN, SPIN1, SRRT, SRSF3, SSU72, STAT3, STAT5A, STK17B, STOM, STRBP, SYNE1, SYPL1, TAF5, TBC1D1, TBC1D5, TCAF1, TCP11L1, TRMT112, TTC9C, U2AF1, UBE2I, UBE2L6, UBE2M, UBL5, UBR1, UIMC1, USP7, USP9X, VIM, VIRMA, VPS26B, VPS33A, WASHC4, WDR44, WRN, XAB2, XPC, YWHAZ, ZNF787

Column: 13287_2024_3930_MOESM5_ESM.xlsx-S4B-FL_vs_UCB_FL_vs_aBM
Genes (109): ABHD14B, ABLIM1, ACAP1, ADA2, ALDOC, ANXA4, ARID1B, ATM, ATP2A3, BIN2, C16orf54, CA5B, CAPG, CDK6, CMBL, CYFIP2, DCPS, DGKA, DOCK11, DOCK8, DPYD, ELAVL1, ELMO1, ENO1, ENO2, ESYT2, FAM169A, GBE1, GBP2, GIMAP2, GLOD4, GMFG, GSTM2, GSTP1, GUCY1A1, GUCY1B1, H3-7, HEBP2, HMGN5, HP1BP3, HSPA1A, HSPA1L, HYI, IAH1, IL16, INPP4B, IRGQ, ITGB2, ITPR1, KCNAB2, KIAA1143, LRBA, LSM2, MAPK14, MBOAT7, MECP2, MYO1G, MZB1, NCALD, NCOA7, NHEJ1, PAXX, PCIF1, PECAM1, PEF1, PGM2, PIP4K2A, PLIN3, PLP2, PML, PPP1R7, PTER, PTMS, PTPA, PTPN6, PTPRC, PYCARD, RAP1GAP2, RFX5, RIGI, RO60, RP2, RSU1, SAMD9, SCRN1, SCRN2, SEPTIN1, SERPINB9, SH3GLB2, SOD1, SRGN, SRI, SUN2, SYNE3, TAGLN2, TALDO1, TAOK3, TAPBP, TARDBP, TCEAL1, TKT, TPI1, TRA2A, TRAPPC4, TSLIG3B, UBE2V2, UCHL3, VWF, YY1

Column: 13287_2024_3930_MOESM5_ESM.xlsx-S4B-UCB_vs_aBM_FL_vs_aBM
Genes (363): A2M, ABI1, ACBD3, ACO1, ACOT7, ACTB, ACTN1, ACTN2, ACTR1B, ACTR2, ACTR3, ADISSP, ADK, AHCY, AHCYL1, AKR1C3, AKR7A2, ALB, ALKBH5, ANKRD13A, AP1M1, AP2B1, APEH, APPL1, ARHGAP45, ARHGEF7, ARL8B, ARPC1B, ARPC2, ARPC3, ARPC4, ASAH1, ASCC2, ATG5, ATL3, ATP6V1F, BABAM1, BANF1, BCAS2, BLOC1S6, BTAF1, BUB3, C3, C9, CALM1, CAMK2G, CAP1, CAPN1, CAPNS1, CASP8, CCDC43, CCT4, CD300A, CD82, CD99, CDC42, CELF1, CFI, CHORDC1, CLIP1, CMTR1, CNOT10, COPS5, COQ8A, CORO1C, CP, CPT1A, CRYBG1, CRYZL1, CST7, CSTB, CSTF1, DARS1, DCAF8, DCK, DCTD, DCTN3, DCTN5, DENND4C, DERA, DERL1, DMAP1, DNAJA1, DNAJC9, DNASE2, DNTT, DTYMK, EDC3, EEF1E1, EIF2B3, EIF2S1, EIF2S3, EIF3C, EIF3D, EIF3H, EIF3M, EIF4A3, EIF4G3, EMC8, EPS15, ERH, ETF1, EXOC3, EXOC4, EXOC5, EXOSC3, F12, FABP5, FADD, FAH, FANCI, FKBP5, FLII, FN3KRP, FNTA, FYB1, GABARAPL2, GALE, GAPDH, GAPVD1, GAS7, GBA1, GFI1B, GFUS, GHITM, GLO1, GMPPA, GNAS, GNG7, GPI, GRB2, GRK2, GSN, GSR, H1-4, H2BC12, HAAO, HARS1, HDDC2, HECTD3, HEXA, HLA-DRA, HLA-DRB1, HLA-DRB5, HM13, HMCES, HPX, HSPA4L, HSPBP1, IDH3A, IFI35, IGBP1, IGF2R, IGLL1, IGSF9B, IMPDH1, INTS6, IQSEC1, IRAK4, IVD, KAT2B, KAT7, KMT2E, LANCL1, LAPTM5, LCP2, LEFTY2, LMBRD1, LPXN, LZIC, LZTFL1, M6PR, MAN2B1, MAT2B, MCM6, MCU, MEF2D, METAP1D, METAP2, METTL13, MME, MPO, MPP1, MTPN, MVP, MYCBP, MYG1, NAA15, NAA50, NAXD, NCOA6, NME2, NMT2, NUDC, NUP160, OAS3, OXR1, PAPSS1, PARN, PARVG, PCNA, PDCD5, PDK2, PDXP, PFDN6, PGAM1, PGAM5, PGM1, PIK3CD, PITHD1, PKM, PLEK, PLEKHA1, PLEKHA2, PLXDC2, PLXNB2, PMVK, PNP, POLD2, POLD3, POTEJ, PPARD, PPFIBP1, PPIH, PPIL3, PPME1, PPP1R18, PPP2R2A, PPP2R5E, PPP4R2, PRKCD, PRMT5, PRPF38A, PRPF6, PRPS1, PRPS2, PRPSAP1, PRRC1, PRSS1, PSMA4, PSMA6, PSMB10, PSMB3, PSMC2, PSMD10, PSMD8, PTGES3, PTPN1, PTPRE, RAB14, RAB1B, RAB21, RAB4A, RABEP1, RAN, RANGAP1, RAP1A, RAP1GDS1, RBM8A, RCSD1, RFC4, RFT1, RIC8A, RIMOC1, RMC1, RNASEH2B, RNPEP, ROCK1, RPA3, RPL23A, RPL32, RPS20, RPS21, RPS4X, RPS7, RRM1, RRM2B, SAR1A, SATB1, SDAD1, SEC23IP, SERPINB10, SERPINB8, SH3BGRL3, SIPA1L1, SKAP2, SKP1, SLC25A3, SLC30A7, SLC9A7, SMAD1, SMAP2, SMC2, SMG8, SMG9, SMS, SMU1, SNCA, SNRNP40, SNX1, SOAT1, SOD2, SPATA16, SPATA31H1, SPG21, SQOR, SRM, SRP54, SRPRA, STK4, STXBP3, SYNJ2BP, TAF6, TBC1D15, TBCA, TBXAS1, THUMPD3, TKFC, TMPPE, TMSB4X, TOP2B, TPD52, TRA2B, TRAPPC10, TRIM21, TSG101, TSLIG2, TSN, TUBA3C, TXNDC12, UBA3, UBA7, UBE2K, UBE2N, UBE2Z, UBE3A, UBL4A, UFD1, UGP2, UHRF2, UNC45A, UPF2, USP15, USP3, VAMP7, VIPAS39, VPS13C, VPS28, VRK1, VTN, WBP2, WDR18, WDR70, WDR77, WNK1, WNK3, YARS1, YWHAB, YWHAH, ZBTB1, ZBTB35, ZFTRAF1, ZMYM4

Column: 13287_2024_3930_MOESM5_ESM.xlsx-S4B-FL_vs_UCB_UCB_vs_aBM_FL_vs_aBM
Genes (22): ANXA1, CBR3, CYBRD1, EML3, EPDR1, FHL1, GDI1, HLA-A, HLA-B, LNPEP, MAP7, NCK1, PFN1, PHYKPL, PSMB2, PSMB8, PSMB9, SH3BGRL, SPECC1, SUB1, TAP1, TRIM22
